Source: Rummagene, which extracts columns of genes from supplementary tables. Genes are given as human symbols even where the study used another organism, and not in the table's order.

Genes (20): DOC2A SCNN1B PGGHG ATP6V0A4 SSU72 ATP6V1G3 RAB25 ABCC2 SLC6A4 GPR143 ADCY2 KNG1 SERPINA5 RAB42 UMPS PABPC1L PTHLH FXYD4 MSLN CLDN8
Column: etm-17-06-4499.nxml--Gene_name
Caption: ccRCC were identified using webMeV. The top 20 of these genes are listed in **Table II**  Top 20 genes whose expression is associated with CD105UMPSRAB25SERPINA5KNG1ATP6V0A4SSU72CLDN8FXYD4SCNN1BATP6V1G3SLC6A4PTHLHDOC2AMSLNABCC2ADCY2PABPC1LRAB42ATHL1GPR143

Paper: PMC6489005
